Paper: PMC9179521
Gene lists read by software from the paper's tables and supplementary files (Rummagene). Names were converted to human gene symbols, whatever the organism studied; row order is not kept.

Column: animals-12-01337.nxml--Upstream_Regulators
Caption: intracellular or transcellular signaling and molecules. The integrated IPA-predicted upstream regulators are summarized in **Table 6**  Top upstream regulators for DA metabolites in broiler duodenum under heat stress environmentGNMTCPT1BGATA4MMP11IL37CA9HDAC11CTH
Genes (8): MMP11 GATA4 CA9 HDAC11 GNMT IL37 CTH CPT1B
